Paper: PMC11464343
Source: Rummagene, which extracts columns of genes from supplementary tables. Genes are given as human symbols even where the study used another organism, and not in the table's order.

Column: fonc-14-1451230.nxml-Table_1-Target
Genes (7): ALK, ROS1, EGFR, KRAS, MET, BRAF, RET

Column: fonc-14-1451230.nxml-Table_2-target
Genes (10): MSLN, EGFR, AXL, PTK7, TFRC, TF, ROR2, SLC34A2, ERBB2, CEACAM5
